Source: Rummagene, which extracts columns of genes from supplementary tables. Genes are given as human symbols even where the study used another organism, and not in the table's order.

Genes (15): RPS19, RPS18, RPS16, RPS24, PSMD1, RPS17, RPS23, RPS26, RPS20, RPS13, RPS21, RPS15, RPS25, RPS27, RPS5
Column: tqae014.nxml-Table_1-Study; tqae014_supplementary_data.docx-0-Study

Paper: PMC11027249
